Paper: PMC9852825
Source: Rummagene, which extracts columns of genes from supplementary tables. Genes are given as human symbols even where the study used another organism, and not in the table's order.

Column: Table1.XLS-Supplmentary_table-Gene_Name
Caption: Click here for additional data file
Genes (220): A2M, ACMSD, ACSL3, ACTA2, ADAMTS9, ADGRL1, ADIRF, AGAP2, ALDH1L1, ANK2, ANKEF1, AP3B2, AQP4, ARIH1, ARRDC3, ATP1A1, ATP6V0E2, BAALC, BACE1, BBOX1, BCDIN3D, BDNF, BHLHE40, BLTP2, C1RL, CA2, CADM3, CD81, CEBPB, CERS6, CHL1, CHMP1B, CLDN10, COL4A2, CTBP1, CXXC4, DDN, DLGAP1, DLX6, DPM1, EFCAB14, EHHADH, ELOA, EMC1, ENTPD1, EPB41L4A, EPHA5, EZR, FAM13A, FDPS, FGF1, FGF14, FKBP1A, FKBP4, GABPB1, GIT1, GNAL, GPR158, GRPEL2, GSTK1, H1-10, HIF1A, HM13, HMGN3, HOXA3, HOXD8, IDI1, IER3, IGFBP7, IL1R1, INSYN1, IRAG1, IRF1, JAKMIP2, KANSL1L, KIAA1614, KIF5C, KRT7, L3MBTL2, LACTB2, LANCL1, LCP1, LIMD1, LRP4, LYVE1, MAPK10, MAPT, MCM3AP, MEF2C, MELTF, MIF, MME, MPPED2, MRPS16, MTMR3, MYCBP2, MYG1, MYL12A, MYL9, MYLK, MYRIP, MZF1, NAPA, NCAM1, NDUFV2, NEGR1, NFYC, NIFK, NKAIN2, NNT, NOP14, NR2F1, NREP, NRSN2, NTM, NTRK3, NUCB1, OBI1, OCIAD1, OGFR, PABPC4, PAPPA, PARD6G, PAX8, PAXBP1, PCBP1, PCDH9, PEX5L, PFDN5, PGAP4, PINK1, PITRM1, PKP4, PPM1F, PPP1R14B, PPP1R9A, PRC1, PRDX6, PRICKLE2, PRKAR1B, PSMA3, PSMD6, PTOV1, PTPRD, PTPRG, PTPRK, PXN, RAB11B, RASGRF2, RBM5, RBM8A, RNF157, RNF213, RNPEP, RORB, RUNDC3A, RUSC1, SATB2, SCN1A, SCN9A, SEC62, SEPTIN4, SGMS2, SH3BP5, SLC16A12, SLC16A4, SLC25A25, SLC25A5, SLC44A4, SLC7A14, SLC8A1, SLC9A3, SMIM14, SNAI3, SNAP25, SNRK, SOX12, SP2, SPCS3, SPON1, SPTBN1, SRI, ST3GAL5, STARD7, SUPT4H1, SVIL, TAP1, TBL1XR1, THBS1, THUMPD3, THY1, TMEM51, TMEM72, TNK2, TOP1, TRHDE, TTC28, TTC3, TTLL1, TTN, UBTF, USP22, USP3, VASH1, VCAN, VIM, WAC, ZEB2, ZMYM4, ZNF205, ZNF32, ZNF337, ZNF35, ZNF451, ZNF497, ZNF529, ZNF562, ZNF571, ZNF710, ZSWIM8
